Source: Rummagene, which extracts columns of genes from supplementary tables. Genes are given as human symbols even where the study used another organism, and not in the table's order.

Genes (6): GAPDH, IL10, IL4, IL6, NFKB1, PTGS2
Column: ao2c00619.nxml--biomarkers
Caption: primer quest, and Genbank.61 The list of primers used in qRT-PCR is shown in **Table 3**  List of Primers Used in qRT-PCRCOX-2NF-kBIL-1βIL-6IL-101-kβIL-4TNF-αGAPDH

Paper: PMC9026066
